Paper: PMC8287703
Source: Rummagene, which extracts columns of genes from supplementary tables. Genes are given as human symbols even where the study used another organism, and not in the table's order.

Column: 12263_2021_692_MOESM3_ESM.xlsx-Rendo-Urteaga_et_al-Unnamed_1
Caption: in Rendo-Urteaga et al. [24] and 28 transcripts in Pinhel et al. (Additional file **3**)  Additional file 3: Significant genes lists for included studies. Tables of genes significantly differentially expressed in response to the intervention and between HR and LR at baseline for the studies which yielded significant genes
Genes (474): AARS1, ABCA7, ABCF1, ACAD10, ACBD4, ADNP2, AGGF1, AIDA, ALAS1, ALKBH1, AMPD3, ANKEF1, ANKRD16, APEX2, APPBP2, AREG, ARF3, ARID5A, ARL11, ARL4A, ARL5B, ATAD2, ATG4C, ATP2B1, ATP5MGL, ATP6V1C1, AZIN1, B3GNT7, B4GALT1, BBS10, BBS2, BCAS2, BCL7B, BFSP1, BHLHE40, BKGD, BLOC1S6, BNIP1, BNIP2, BOLA1, BRD8, BTG3, BTLA, BUD13, C11orf68, C11orf98, C14orf119, CANX, CAPNS1, CASP10, CASP2, CASZ1, CBX4, CBY1, CCDC142, CCDC59, CCL3, CCR2, CD180, CD200, CD200R1, CD69, CD79B, CD83, CDK16, CDKN1A, CEMIP2, CENPU, CEP295NL, CETN3, CHAMP1, CHCHD7, CHMP2B, CHRM4, CHURC1-FNTB, CISH, CLK1, CMTR2, COG5, COG8, COPS2, COPS8, COQ10B, COQ4, CPSF2, CREM, CRLF3, CSE1L, CSGALNACT2, CTNNAL1, CUL7, CXCR4, CYTIP, DAXX, DBF4, DBP, DCAF7, DCTN6, DDX21, DDX23, DDX27, DDX3Y, DDX5, DENND2D, DHFR, DHFR2, DNAJA3, DNAJB1, DNAJB9, DNAJC16, DNAJC2, DNTTIP2, DPEP2, DPF2, DUS3L, DUSP10, DUSP2, DUSP5, EAF1, EAPP, ECD, EIF3A, EIF3D, EMC3, EMC9, ENC1, ENSA, EPHA1, EREG, ETF1, EWSR1, EXD2, FADD, FAM220A, FAM43A, FAM50B, FANCF, FBXO22, FBXO33, FBXO38, FCRL5, FKBP11, FMO4, FNTA, FOSL2, FTSJ3, FXR2, FYTTD1, G3BP2, GABARAPL1, GCNA, GCSAM, GDI2, GDPD3, GIMAP1, GIMAP1-GIMAP5, GIMAP4, GIMAP6, GIMAP7, GIMAP8, GINM1, GNL1, GOLPH3L, GPALPP1, GPR183, GTF2E1, GUK1, GZF1, HARS2, HBEGF, HEMK2, HHEX, HIF1A, HINFP, HNMT, HNRNPC, HNRNPM, HOMER2, HSCB, HSPB6, HVCN1, ID1, ID3, IDI1, IFFO1, IK, IKBKE, IL1B, ILKAP, INSIG1, INTS14, IRS2, JOSD1, JUN, JUNB, JUND, KAT7, KLF11, KLHL15, KLHL6, KRABD2, KRR1, KXD1, LCMT2, LRRN3, MAGOH, MANEA, MAP3K8, MAPK14, MAPK1IP1L, MAPK6, MBLAC2, MCC, MCTS1, MED11, MED17, MED8, MEF2D, METTL18, MEX3C, MGME1, MINPP1, MOCS1, MRPL35, MRPL46, MRPS14, MS4A2, MTFMT, MTG2, MTRES1, MYC, NAPEPLD, NAPG, NAT10, NDC80, NFKBIA, NFKBID, NFKBIZ, NHLRC1, NLRC4, NLRP3, NMD3, NOCT, NOG, NONO, NR4A1, NR4A2, NR4A3, NSUN5, NUP37, NUP43, OGG1, OLFM2, OR5B21, OXSM, PABIR1, PABPC4, PAQR8, PARS2, PDE4B, PEF1, PER1, PEX11B, PEX12, PEX13, PFKFB3, PGBD2, PIGA, PIGM, PIK3R1, PIN4, PMAIP1, POC5, POLH, POLR1B, POLR1F, POLR2H, PPIAL4A, PPM1A, PPME1, PPP1R10, PPP1R35, PPP1R3E, PPP1R8, PRAG1, PRICKLE1, PRICKLE3, PRPF8, PRXL2C, PSKH1, PSMB4, PSMC1, PSMG4, PTCH2, PTGR3, PTPN7, PTX3, PURA, PYROXD1, RAB33A, RANBP9, RASGEF1B, RBM12B, RBM28, RBM38, RBM45, REL, RFT1, RGS1, RGS14, RGS17, RHOA, RIMBP3, RIMOC1, RIOK3, RIPK2, RLIM, RMI1, RMND5B, RNASEL, RNF138, RNF139, RNF14, RNF146, RNF169, RNF19A, RNF34, RNPS1, RRN3, RSRC2, RTCB, RUNX3, S1PR4, SAMD8, SAMSN1, SAP30L, SART3, SBDS, SCYL3, SDE2, SELENOK, SEPTIN2, SETDB1, SFXN2, SIAH1, SIRPB2, SKP2, SLC10A5, SLC15A2, SLC25A2, SLC25A3, SLC25A33, SLC26A1, SLC26A2, SLC37A4, SLC7A5, SMAD2, SNAI1, SNAPC3, SPAG4, SPAG7, SPIN3, STARD4, STK17B, STRAP, SUOX, SYAP1, SYT14, TAF1A, TAF1D, TAMALIN, TAOK2, TAS2R4, TAS2R50, TBC1D2, TCL1A, TENT4B, TENT5C, TFB1M, TGFBR3, THAP5, THNSL1, THUMPD2, TIA1, TIPARP, TIPE2, TMEM156, TMEM204, TMEM223, TMEM60, TMEM68, TMOD4, TNFAIP3, TNFRSF10A, TOB1, TP53BP2, TP53RK, TRAF4, TRIM13, TRIM27, TRMT1L, TRMT5, TSC22D2, TTC9C, TTI2, TUBB6, TUBD1, TWF1, UAP1, USF3, USP22, USP47, UTP25, UTP6, VAPA, VPS72, WDR43, WDR48, WDR5B, WDR73, WHAMM, XRN1, YAE1, YES1, YOD1, YPEL5, ZBTB10, ZBTB21, ZBTB24, ZBTB43, ZC3H12A, ZC3H15, ZDBF2, ZDHHC20, ZFAND2A, ZFP14, ZFP3, ZFP36, ZFP62, ZKSCAN3, ZNF132, ZNF141, ZNF182, ZNF2, ZNF217, ZNF226, ZNF232, ZNF234, ZNF248, ZNF280D, ZNF304, ZNF322, ZNF326, ZNF331, ZNF33A, ZNF33B, ZNF391, ZNF394, ZNF41, ZNF445, ZNF496, ZNF500, ZNF583, ZNF587, ZNF594, ZNF613, ZNF691, ZNF780A, ZNF780B, ZNF79, ZNF793, ZSCAN21, ZSWIM3, ZSWIM9

Column: 12263_2021_692_MOESM3_ESM.xlsx-Rendo-Urteaga_et_al-Unnamed_9
Genes (21): ANO6, APP, ARMCX3, ASAP2, ATL1, DNM3, GUCY1A1, HCN3, IGF2BP3, LEPR, LIMS1, MMRN1, NT5M, PKHD1L1, PRDX6, PRTFDC1, SIAE, SUCNR1, TFPI, TWSG1, YWHAH

Column: 12263_2021_692_MOESM3_ESM.xlsx-Pinhel_et_al-Unnamed_1
Genes (13): ACTB, DCLRE1C, DMC1, EIF1AX, GOLGA6L22, IFT74, INIP, KCNH6, MYL6B, PRXL2A, RAC2, ZNF14, ZNF577
